Paper: PMC4728409
Gene lists read by software from the paper's tables and supplementary files (Rummagene). Names were converted to human gene symbols, whatever the organism studied; row order is not kept.

Column: ncomms10201-s2.xlsx-DSB_REPAIR-Unnamed_2
Caption: Supplementary Data 1Analysis summary of microarray data
Genes (14): BRCA1 BRCA2 CIB1 FEN1 MDC1 MRE11 NBN PRKDC RAD21 RAD50 RAD51 RAD52 RNF8 XRCC6

Column: ncomms10201-s2.xlsx-WT_VS_S674A_p_0_05_FC_1_5-Unnamed_2; ncomms10201-s2.xlsx-pval_0_05_FC_1_5-Gene_Symbol
Caption: Supplementary Data 1Analysis summary of microarray data
Genes (18): AGA ALPI CNTLN DCAF17 DLX2 EED G0S2 HMCN1 HNRNPA1 JUND LGR5 LRRC34 PPDPFL PRRX1 RPL7 SLC25A36 TRIB3 VIM

Column: ncomms10201-s2.xlsx-DAMAGED_DNA_binding-Unnamed_2
Caption: Supplementary Data 1Analysis summary of microarray data
Genes (21): ANKRD17 DDB1 DMC1 ERCC1 FANCG MPG MSH2 MSH3 N4BP2 OGG1 PNKP RAD1 RAD18 RAD51B REV1 SEMA4A XPA XPC XRCC1 XRCC2 XRCC3

Column: ncomms10201-s2.xlsx-other_gene_related_to_DNA_repai-Unnamed_2
Caption: Supplementary Data 1Analysis summary of microarray data
Genes (16): ATM ATR ATRX BTG2 CDK7 CRY1 GTF2H1 GTF2H2 IGHMBP2 LIG1 MNAT1 NMNAT1 PCNA RPA1 SUMO1 TP53BP1

Column: ncomms10201-s2.xlsx-HR_related_genes-Unnamed_2
Caption: Supplementary Data 1Analysis summary of microarray data
Genes (24): BLM BRCA1 DMC1 EME1 EME2 EXO1 GEN1 MRE11 MUS81 NBN RAD50 RAD51 RAD51B RAD51C RAD51D RAD52 RAD54B RAD54L RAD54L2 RBBP8 RBBP8NL RIF1 XRCC2 XRCC3

Column: ncomms10201-s2.xlsx-NHEJ_related_genes-Unnamed_2
Caption: Supplementary Data 1Analysis summary of microarray data
Genes (5): DCLRE1C LIG4 PRKDC XRCC4 XRCC6
